Paper: PMC9399759
Source: Rummagene, which extracts columns of genes from supplementary tables. Genes are given as human symbols even where the study used another organism, and not in the table's order.

Column: Table2.XLSX-CGGA693-Gene_id
Caption: Click here for additional data file
Genes (700): AAAS AASS ABCB1 ABCC9 ABCD4 ABCG2 ABHD17B ABR ACAD11 ACADVL ACBD7 ACIN1 ACOX3 ACSBG1 ACSL6 ACSS1 ADAMTS10 ADAMTS7 ADAMTS9 ADCY5 ADCY6 ADCYAP1R1 ADD1 ADD3 ADGRB1 ADHFE1 ADIPOR2 AGAP6 AHCYL1 ALAD ALDH2 ALDH5A1 ALDH6A1 ALPL AMER2 AMOT AMT ANAPC2 ANAPC4 ANAPC7 ANGPT4 ANKRD52 ANKS1B ANLN ANO8 APBB3 APOLD1 ARGLU1 ARHGAP1 ARHGAP17 ARHGAP21 ARHGAP28 ARHGAP32 ARHGAP33 ARHGAP5 ARHGEF1 ARHGEF10 ARHGEF10L ARHGEF4 ARHGEF7 ASIC3 ASS1 ASTN2 ATF6B ATF7 ATG16L2 ATN1 ATP11A ATP1A2 ATP1B2 ATP2A3 ATP2C1 ATP7B ATP8A1 ATP9B AXIN2 BACE1 BAZ2B BCL11B BRD8 BTBD3 BTNL9 C11orf42 C16orf46 C16orf96 C1orf198 C21orf91 C4orf50 C5 CARNS1 CASC3 CCDC178 CCDC191 CCDC81 CCNL2 CCP110 CD1E CDC42BPB CDK10 CDK11A CDK17 CDK5RAP3 CDK9 CDKL5 CEP290 CEP44 CEP85 CES3 CFTR CGN CHKA CLASRP CLCN6 CLDN15 CLIC5 CLK2 CLOCK CNP CNTN1 CNTN2 CNTRL COL11A1 COQ10A CPNE2 CPSF7 CPT1B CPZ CREBZF CRIPTO CRTC2 CTBP1 CTNNA3 CTNND2 CTTN CUL4A CXXC1 CYP27B1 CYP2D6 CYP7B1 DAAM2 DAB2IP DACH1 DCLK1 DDHD1 DDX31 DDX39B DENND4B DHRS2 DIP2A DLG1 DLG2 DLGAP2 DMPK DNAAF9 DNAH1 DNAJC27 DNAJC6 DOC2B DOCK5 DOCK9 DOK7 DPH7 DST DSTYK ECPAS EDN1 EEF1AKMT3 EFNB3 EIF2AK1 EIF4G3 ELAC2 ELMO2 ELOVL7 ELP1 EMC2 ENO3 ENTREP1 EP400 EPB41L2 EPB41L5 EPOR ERBIN ESPN EXOSC10 EXPH5 FADS2 FAM107B FAM156A FAM161A FAM171A1 FAM193A FAM227A FAT3 FBXO7 FGFR3 FHIP1B FHIP2B FHL1 FIP1L1 FLII FMNL2 FNBP1 FOXC2 FOXF1 FOXJ3 FOXL1 FOXN4 FOXS1 FRAS1 FREM1 FUS FUT9 GAB1 GABRB1 GAPDH GAREM1 GARNL3 GATA2 GATAD2B GCGR GDF7 GDI2 GEN1 GFI1B GIPR GLCCI1 GLI1 GNAI1 GNAO1 GNAQ GOLGA1 GOLGB1 GPAT2 GPAT4 GPATCH8 GPCPD1 GPM6B GPR78 GPR88 GPS2 GPSM1 GPT2 GSTT2B HECW2 HES4 HGFAC HIF3A HIPK2 HMCN2 HNRNPC HNRNPD HOOK2 HP1BP3 HSD17B4 HSPBAP1 HUWE1 ICA1 ICA1L ID3 ID4 IDUA IKZF5 IL17B IL17REL INMT INPPL1 INTS11 INTS3 IP6K2 IRAG1 ISL2 ITGB6 ITSN1 IWS1 JAKMIP3 KANSL3 KAT2A KAT6B KBTBD11 KBTBD12 KCNIP2 KCNJ10 KCNN3 KCNT1 KCNT2 KCTD15 KDM6A KIAA0753 KIF1A KIF1B KIF27 KLF2 KLHL17 KMT2A KMT2D KRT17 LAMA5 LANCL1 LARP4B LCAT LCOR LEAP2 LEF1 LENG8 LFNG LHFPL1 LIMCH1 LLGL1 LPIN1 LRRC55 LRRC8A LRRC8C LSMEM1 LSS LTBP4 LYST MACF1 MAGEC3 MAN2A2 MAP3K12 MAP4 MAP4K4 MAP7 MAPK8IP3 MAPRE2 MAT2A MAX MBP MDC1 MED12 MED17 MED24 MEGF6 METTL14 MINK1 MMP11 MOBP MOG MPDZ MPHOSPH8 MPRIP MSANTD2 MSH2 MSMP MST1 MT-ATP8 MTA1 MTUS1 MVB12B MXI1 MYH15 MYLK2 MYO6 MYORG MYRF N4BP2L2 NAA25 NAA35 NALCN NCBP3 NCOA1 NCOA6 NCOR1 NDRG2 NDUFS2 NEMF NEO1 NET1 NEURL4 NF1 NFE2L2 NFXL1 NKAIN4 NKPD1 NKTR NLGN2 NPDC1 NPHP4 NPIPB4 NPIPB5 NR4A1 NR6A1 NRBP2 NSUN6 NT5C2 NTRK2 NUDT4 NUP107 OLFM4 OR7D2 OSBPL11 OSBPL1A OSGEP P2RX1 P2RY14 PABPC1L PABPN1 PACS2 PALS1 PAN2 PAN3 PCBP2 PCDHA2 PCDHB2 PCM1 PCNT PCSK4 PCSK6 PDCD1 PDCD4 PDE4C PDE4DIP PDE8A PDE8B PDGFB PDK4 PDS5B PEA15 PER1 PEX5L PFKP PGAP2 PGGHG PHACTR1 PHC1 PHF2 PHYHD1 PIAS3 PIEZO2 PILRB PKN3 PLCG1 PLCH2 PLD2 PLEKHB1 PLEKHH1 PLIN4 PLP1 PLXNB1 PLXNB3 PNN PNPLA3 POGZ POLK POMT1 PPM1K PPP1R26 PRDM2 PRICKLE4 PRKACB PRKRIP1 PROSER1 PRPF39 PRPF40B PRPF8 PRRC2A PRRC2B PRSS33 PRUNE2 PSEN1 PSME3IP1 PTCH1 PTCH2 PTGR2 PTMA PTPDC1 PTPRD PTPRM PTPRT PXK QKI QSOX2 RAB2B RAB6C RABGAP1 RAD52 RAI1 RALGDS RALGPS1 RAPGEF4 RAPGEF5 RASA2 RASA4B RASGRF1 RBM17 RBM19 RBM20 RBM25 RBM28 RBM5 RCBTB1 RCOR3 RFX4 RGL2 RGPD1 RGS11 RGS12 RHOBTB1 RHPN1 RIPOR2 RNF141 RNF38 RNF44 RPL13 RPL36A-HNRNPH2 RPS21 RPS6 RPS6KC1 RSRC2 RUFY3 RUNDC3B RXRA S100A3 SAFB SAFB2 SAMD11 SAMD8 SAXO6 SCAF4 SCAI SCARB1 SCD SCN4A SCNN1D SCUBE3 SDR39U1 SEC24B SEC31B SECISBP2 SECISBP2L SEMA3G SEMA4D SEMA6A SEPHS1 SET SF1 SFSWAP SGK3 SGSM2 SH2B1 SH3TC2 SH3YL1 SHANK2 SHC2 SIK3 SLC22A8 SLC25A29 SLC25A34 SLC25A35 SLC26A1 SLC35E2B SLC35E3 SLC36A1 SLC39A10 SLC44A2 SLC6A20 SLC6A8 SLCO1A2 SMC5 SMC6 SMPD4 SMPDL3B SNED1 SNRNP70 SNTG2 SNX19 SNX27 SNX30 SORL1 SOSTDC1 SOX18 SPEN SPIN1 SRPK2 SRRM1 SRRT SRSF4 SRSF5 SRSF6 SSTR2 ST18 ST6GAL2 STAM STARD9 STK36 STOX2 STRN STUM STX16 SUDS3 SULT1A4 SUOX SYN3 TACC1 TAF15 TAF1C TAS2R10 TBC1D3 TBC1D3G TBC1D9B TBX3 TCEA2 TCF7 TCHP TDRP TENM3 TJAP1 TJP1 TJP2 TLR4 TMCC3 TMEM135 TMEM175 TMEM245 TMEM253 TMEM259 TMEM63A TNRC6A TNXB TOM1L2 TPPP TPR TRABD2B TRIM2 TRMT10B TRMT11 TRPC3 TRPV6 TSC1 TSC2 TSPEAR TSPOAP1 TSTD2 TTLL3 TTLL4 TTLL7 TTYH2 TUBB4A TUBGCP3 TUFM TUT4 TXNIP UCKL1 UGT8 ULK1 ULK2 ULK3 UPF3A USP35 USP46 USP54 UTS2R UVRAG UVSSA VPS13C VPS52 VWCE VWDE WASF3 WDFY2 WDFY3 WDR19 WDR27 WDR35 WDR59 WNK1 WNK2 XPO1 YJU2B YLPM1 YWHAE ZBTB34 ZBTB43 ZBTB44 ZBTB5 ZC3H13 ZC3H8 ZCCHC8 ZDHHC17 ZFAND5 ZFP3 ZHX2 ZIM2 ZMYND11 ZNF208 ZNF221 ZNF334 ZNF33A ZNF350 ZNF384 ZNF404 ZNF471 ZNF518A ZNF534 ZNF536 ZNF547 ZNF708 ZNF75A ZNF76 ZSWIM8

Column: Table2.XLSX-CGGA325-Gene_id
Caption: Click here for additional data file
Genes (1666): ABCA1 ABCA13 ABCC1 ABCC3 ABCE1 ABITRAM ABL2 ABRACL ACOT9 ACP1 ACP6 ACR ACTA1 ACTC1 ACTL6A ACTL8 ACTN1 ACTR3 ACVR2A ADAM12 ADAM17 ADAMDEC1 ADAMTS1 ADAMTS12 ADAMTS15 ADAMTS7 ADAMTSL4 ADAT2 ADGRG6 ADH1C ADH6 ADI1 ADM2 ADM5 ADORA2B ADPGK ADPRS ADRA2B ADRA2C ADRM1 ADSL AGBL2 AGPAT2 AHR AK2 ALDH1A3 ALDH1B1 ALDH3B1 ALG2 ALG3 ALKBH5 ALMS1 ALOX5AP ALPK1 ALPK2 ALYREF AMBP AMER1 AMIGO3 AMMECR1 ANG ANGPTL4 ANKDD1B ANKLE2 ANKRD1 ANKRD30B ANKRD50 ANKRD61 ANP32B ANTXR2 ANXA2 AP2S1 AP4E1 APAF1 APCDD1L APEX2 APOBR ARF4 ARFGEF1 ARHGAP11A ARHGAP11B ARHGEF1 ARHGEF35 ARHGEF5 ARL13B ARL5B ARMC10 ARMC3 ARMC9 ARPC1A ARPC3 ARPC4 ARPC5 ARPC5L ARRDC3 ASB2 ASF1B ASPM ATAD2 ATAD5 ATP11C ATP13A3 ATP6V0A2 ATP6V0B ATP6V1C2 ATP7A ATP8B3 ATR AURKA AURKB AVEN AVPR2 B3GALT5 B3GNT8 B4GALNT3 B4GALT1 BACE2 BACH1 BARHL1 BARX2 BAZ1A BAZ1B BCL10 BCL2L15 BCORL1 BEND3 BEND4 BHLHE40 BIN3 BIRC3 BIRC5 BIRC7 BLOC1S4 BMAL2 BMP5 BMS1 BNC2 BNIP2 BORA BRCA1 BRCA2 BRI3 BRIX1 BRK1 BRMS1 BRPF1 BTBD19 BTN2A1 BUB1 BYSL BZW1 BZW2 C14orf180 C18orf54 C1GALT1C1 C1QTNF6 C1orf141 C1orf167 C22orf15 C3orf52 C3orf62 C4orf46 C5orf15 C5orf58 C6orf141 C8orf58 C8orf76 C9orf43 CA12 CACNA2D4 CALCB CALD1 CALML4 CALML6 CALU CANT1 CAPG CAPN12 CAPZA1 CARD10 CARHSP1 CARNMT1 CASP2 CASP3 CASP6 CASP7 CASP8 CAV1 CAV2 CAVIN1 CAVIN4 CBX2 CBX8 CCDC137 CCDC138 CCDC171 CCDC18 CCDC180 CCDC59 CCDC77 CCL17 CCL2 CCN6 CCNA2 CCNB1 CCNB2 CCNF CCNJ CCNT1 CCR2 CCR6 CCT4 CCT5 CCT8 CD163 CD163L1 CD164 CD276 CD2AP CD44 CD58 CD63 CD79B CD93 CDC20 CDC25A CDC26 CDC42BPG CDC45 CDC6 CDCA2 CDCA3 CDCA4 CDCA8 CDK1 CDK2 CDK2AP1 CDK7 CDX1 CEBPG CELF1 CENPA CENPE CENPF CENPH CENPI CENPK CENPN CENPW CEP112 CEP43 CEP55 CEP89 CFAP184 CFAP20DC CFAP210 CFI CGAS CHCHD3 CHD1 CHEK1 CHEK2 CHIC2 CHORDC1 CHPF2 CHRNA3 CHRNA5 CHRNB4 CHRND CHST13 CIAO2A CIBAR2 CILP CIP2A CIROZ CISD2 CISH CKAP2L CKAP4 CKM CKS2 CLCF1 CLCN5 CLDN2 CLDN23 CLDN3 CLDN7 CLEC2B CLEC5A CLIC4 CLIC6 CLMP CLOCK CLP1 CLSPN CLTA CMC1 CMTM6 CNIH4 CNN2 CNOT10 CNR2 CNTLN CNTRL COL13A1 COL27A1 COL6A1 COL6A2 COLGALT1 COMMD6 COP1 COPG1 COPS3 COX6B2 CPAP CPD CPSF3 CPXM1 CREB3L2 CRLF3 CROCC CRTAP CSF1 CSK CSNK1G1 CSNK1G3 CSPP1 CSTB CTAGE4 CTAGE8 CTDP1 CTHRC1 CTNNAL1 CTSB CTSC CTSD CTSW CUL1 CUL3 CWC25 CXCR4 CXorf65 CYP26A1 CYP2S1 DACH1 DAP3 DAW1 DAZAP1 DBF4 DBR1 DCAF13 DCAF4L1 DCBLD2 DCDC1 DCP2 DCPH1 DCSTAMP DCUN1D3 DCUN1D5 DDI2 DDOST DDX18 DDX20 DDX31 DDX39A DDX3Y DDX55 DEK DENND2D DENR DEPDC1 DEPDC1B DERL1 DERL2 DEUP1 DGCR8 DGUOK DHX15 DHX37 DHX8 DIABLO DIAPH3 DIO1 DKC1 DKK1 DLGAP5 DMRTA1 DNAAF1 DNAH10 DNAH12 DNAH2 DNAH3 DNAH7 DNAI1 DNAI2 DNAJB1 DNAJC2 DNAJC25 DNAJC5B DNALI1 DNMT3A DNMT3B DNTTIP2 DOK2 DOK3 DPEP3 DPH3 DPM2 DPP7 DRAXIN DRC3 DRD2 DRD4 DRGX DYDC2 DYNC1I2 DYNC1LI1 DYNLT1 DYNLT4 DYRK3 DYRK4 DZIP1L E2F2 E2F3 E2F6 E2F7 E2F8 EBF3 EBNA1BP2 ECT2 EDAR EDEM3 EFCAB13 EFCAB6 EFNA1 EFNA4 EFNB2 EFTUD2 EGF EHBP1L1 EIF2AK4 EIF2B1 EIF3I EIF4A1 EIF4A3 EIF4G1 ELAVL1 ELF4 ELK4 ELOA ELOC EMD EMG1 EMILIN2 EML4 EN1 ENO1 ENTPD7 ENTPD8 ENY2 EPHA1 ERCC6L ERI1 ERP27 ERP29 ERP44 ERRFI1 ESCO2 ESPL1 ESPN ETS1 ETV2 EVA1A EVC EVC2 EVX1 EXOSC3 EXOSC4 EXOSC7 EXOSC9 EXT1 EZH2 FAAP24 FADD FAM111B FAM114A1 FAM117A FAM187A FAM20C FAM216B FANCB FANCC FANCD2 FANCF FANCG FANCM FANK1 FAS FBLIM1 FBXO5 FEN1 FERRY3 FEV FGFBP2 FHOD1 FILIP1L FITM1 FKBP4 FKBPL FLCN FLII FLNA FNDC11 FNDC3B FOSL1 FOXD2 FOXD4L1 FOXM1 FOXN4 FOXO6 FOXP3 FPR2 FREM1 FURIN FUT7 FZD5 G3BP1 GABPB1 GABRE GALE GAR1 GAS2L3 GATA1 GCH1 GCM1 GCNT1 GDAP2 GEM GEN1 GFPT2 GGCT GGCX GGH GJB3 GJC1 GK GLA GLB1 GLCE GLI2 GLRX2 GMCL1 GMEB1 GMPS GNAI3 GNB1L GNG10 GNL3 GOLGA2 GOLGA3 GOLGA8H GOLGA8K GOLT1B GP5 GPN1 GPR18 GPR35 GPR65 GPR82 GPRC5A GPX7 GPX8 GRAMD2A GRN GTF3C4 GTF3C6 GTPBP2 GTPBP4 GTSE1 GXYLT1 H1-2 H1-4 H1-5 H2AC11 H2AC13 H2AC16 H2AC17 H2AC19 H2AC6 H2AC7 H2AC8 H2AZ1 H2BC11 H2BC12 H2BC13 H2BC17 H2BC21 H2BC5 H2BC9 H3-3A H3-5 H3C10 H3C12 H3C2 H3C3 H3C4 H4C1 H4C11 H4C15 H4C5 H4C8 H4C9 HAL HAPLN3 HAS2 HAS3 HASPIN HAUS6 HCAR1 HCCS HDAC1 HDAC2 HDAC7 HELLS HES2 HES5 HEXB HHIPL2 HIVEP3 HK2 HK3 HMGA1 HMGB2 HMGN4 HMMR HNRNPA3 HNRNPAB HOMER2 HOXA10 HOXA11 HOXA3 HOXA5 HOXA6 HOXA9 HOXB2 HOXB5 HOXB6 HOXB7 HOXC9 HOXD10 HOXD9 HPD HRH1 HS3ST5 HS6ST1 HSCB HSD11B2 HSD17B11 HSD17B3 HSP90B1 HSPA1A HSPA1B HSPA6 HSPB1 HSPBAP1 HSPH1 HTR2B HTRA4 IARS1 ICA1 IER5L IFI16 IFI30 IFNGR2 IFRD2 IGF1R IGF2BP1 IGF2R IGFBP6 IGFBP7 IGFBPL1 IKBIP IKBKE IL10RB IL15 IL17B IL22RA1 IL2RB IL33 IL4R IMMT IMPDH1 INCENP INSL5 INSM1 INSM2 INTS13 INTS6L INTS9 IPO4 IQCN IQGAP1 IQGAP3 IRX1 ISG20 ISL2 ISY1-RAB43 ISYNA1 ITGA4 ITGA5 ITGB1 ITGB3BP ITPRIPL2 JAGN1 JMJD6 KCMF1 KCNE1 KCNE3 KCNH6 KCNN4 KCTD9 KDELR2 KDM2A KDM5A KHDRBS1 KIF11 KIF14 KIF15 KIF18A KIF20A KIF20B KIF23 KIF24 KIF26A KIF2C KIF4A KIFC1 KIRREL1 KLF10 KLF11 KLF17 KLHL13 KLHL41 KLRC1 KLRC2 KLRC4 KLRC4-KLRK1 KMT5A KNL1 KNTC1 KPNA2 KREMEN1 KRT15 KRT19 KRT36 L1TD1 LACTB LACTB2 LAD1 LAG3 LAMA1 LAMC1 LAMC2 LAMP3 LAMTOR5 LARP4 LARP4B LATS2 LAYN LBR LBX2 LCN2 LCORL LCP2 LDAH LDHA LDHAL6B LEF1 LGALS12 LGALS2 LGALS9C LGMN LGSN LHFPL2 LHX4 LIF LILRA6 LIN28B LIPH LLPH LMNB1 LMNB2 LNX1 LOXL1 LOXL2 LOXL3 LOXL4 LPP LRIF1 LRRC18 LRRC42 LRRC46 LRRC56 LRRC71 LRRFIP2 LSG1 LSM3 LSM5 LSM6 LTB LTV1 LURAP1L LY6G6C LYAR LYG2 LYPLA2 LYZ LZTS1 M6PR MAB21L1 MAB21L2 MAD2L1 MAFG MAGOH MAK16 MALL MALT1 MAML3 MAN1B1 MAP1B MAP2K3 MAP3K14 MAP7D3 MAPK13 MAPK15 MAPKAPK2 MASTL MAT1A MBD4 MBOAT1 MCM10 MCM2 MCM3 MCM6 MCTP2 MCUB MED28 MED8 MEIG1 MELK MELTF MEMO1 MEOX1 MET MEX3B MEX3D MFAP3 MFHAS1 MFSD1 MGAM MGAT4B MICA MIER1 MIMS1 MINAR1 MIS18A MKI67 MLX MMP7 MMP9 MOB1A MORF4L2 MOSPD1 MPHOSPH9 MPIG6B MPZL3 MRC2 MRGPRF MRPL13 MRPL17 MRPL23 MRPL32 MRPL42 MRPL47 MRPL51 MRPS10 MRRF MRTO4 MS4A1 MS4A14 MS4A4A MSANTD3 MSH2 MSH6 MSMP MSR1 MST1R MT1F MTBP MTF2 MTFP1 MTFR1 MTFR2 MTHFD1L MTRFR MUC1 MUSK MXRA5 MYB MYBL2 MYC MYCBP MYCBPAP MYD88 MYH9 MYL4 MYO1B MYO1C MYO1G MYO1H MYOG MYOM3 MYPN MZT1 NAA15 NAA38 NAIF1 NAT1 NCAPD2 NCAPG NCAPG2 NCAPH NCF2 NDC80 NDST3 NDUFA9 NEIL3 NEK2 NETO1 NEU1 NFATC1 NFE2 NFE2L3 NHLH1 NHLH2 NIBAN1 NIBAN2 NIP7 NIPA2 NKIRAS2 NKX2-1 NKX2-8 NME7 NMI NMRK2 NMU NOA1 NOAZFP NOCT NOD1 NOL10 NOL11 NOL6 NOL8 NOM1 NOP10 NOP14 NOP16 NOP2 NOP58 NOS3 NPHP1 NPIPA2 NPM1 NPR2 NPR3 NPY1R NPY5R NR0B1 NR1I2 NRAS NRBP1 NRIP1 NRIP2 NRM NRP1 NRP2 NT5DC2 NTMT1 NTRK1 NUDCD1 NUDT15 NUDT5 NUF2 NUFIP2 NUP160 NUP188 NUP210L NUP37 NUP93 NUPR1 NUS1 NUSAP1 NXF3 NXNL2 NXT1 NYNRIN OAF OAZ3 OBI1 ODC1 ODF2L OIP5 OMA1 OMP ONECUT2 OR2A7 ORC1 ORC6 ORMDL2 OST4 OSTC OTUD3 OXCT2 OXSR1 P2RY6 P4HA1 P4HA2 P4HB PABIR2 PABPC4 PABPC4L PAPOLA PARD6G PARP15 PARPBP PASK PAX5 PAXIP1 PBDC1 PBRM1 PBX3 PCBP1 PCDHB3 PCGF1 PCLAF PCNA PDCD1 PDCD2 PDCD5 PDCL3 PDE7A PDIA3 PDIA4 PDIA6 PDK3 PDLIM3 PDLIM7 PDS5A PDZK1IP1 PELO PES1 PFN1 PGAP6 PGBD2 PGD PGK1 PGRMC2 PGS1 PHETA1 PHF13 PHIP PHLDA2 PHTF1 PI4K2B PIBF1 PIF1 PIGA PIGO PIM1 PJVK PLAA PLAT PLBD1 PLEKHG2 PLEKHG4 PLIN2 PLK1 PLK3 PLK4 PLOD1 PLOD2 PLOD3 PLP2 PLPPR3 PLXNA1 PLXND1 PMEL PMEPA1 PMPCA PNO1 PNPLA2 POC1A PODXL POGLUT1 POLE3 POLQ POLR1F POLR2B POLR2D POLR2H POMP POPDC2 POU4F1 POU4F2 PPARG PPFIBP1 PPHLN1 PPIB PPIH PPIL4 PPM1G PPP1CA PPP1CB PPP1R17 PPP4R2 PPP6C PPRC1 PRAME PRC1 PRDM13 PRDX4 PREP PRIM2 PRKAR2A PRLR PROZ PRPF18 PRPF38B PRPF4 PRPH PRR11 PRR14L PRRC1 PRSS21 PRSS36 PRSS8 PSMA4 PSMA5 PSMB1 PSMB2 PSMB4 PSMC2 PSMD11 PSMD12 PSMD13 PSMD6 PSMD7 PSMG3 PSTPIP2 PTBP3 PTK7 PTPN12 PTPN7 PTPRQ PTTG1 PUM3 PUS1 PUS7 PWP1 PXDN PYROXD1 PYROXD2 QRICH2 RAB13 RAB1A RAB25 RAB27A RAB36 RAB38 RAB42 RAD18 RAD51 RAD51AP1 RAD54B RAD54L RAD54L2 RAE1 RAF1 RALB RAN RANBP1 RAP2B RAP2C RARS1 RARS2 RASA2 RASGEF1B RASSF1 RASSF3 RASSF8 RBBP8 RBM15B RBMS1 RBPMS RCC1 RCC2 RCVRN RDH14 RECQL4 RENBP REP15 RESF1 REST RFC3 RFC4 RFWD3 RFX3 RGPD2 RGS16 RHEBL1 RIOK1 RIOK3 RIOX2 RIPK3 RIPPLY3 RMP64 RND3 RNF122 RNF149 RNF168 RNF7 RP2 RP9 RPF2 RPIA RPL14 RPL32 RPL39 RPN1 RPS18 RPS3 RPS6 RPS7 RPSA RRAGC RRM2 RRP1B RRP9 RRS1 RSPH10B RTKN2 RUMY2 RUNX2 RUNX3 S100A11 S100A4 S100A9 SACK1D SACK1G SAMD11 SARNP SAT1 SBNO1 SBSPON SCLT1 SCML1 SCNN1B SCNN1G SCYL2 SDC1 SDF2 SDK1 SDR42E2 SEC11A SEC13 SEC16A SEC24D SEC61B SEH1L SELE SENP1 SERBP1 SERPINB1 SERPINB8 SERPINE1 SERPINH1 SET SF3A3 SFMBT1 SFN SGCB SGO1 SGO2 SH2B2 SH3BGRL3 SH3BP2 SHB SHC1 SHCBP1 SHISA5 SHQ1 SIGLEC12 SIGLEC9 SINHCAF SKA3 SKIDA1 SKIL SLBP SLC10A3 SLC10A6 SLC11A1 SLC16A3 SLC17A9 SLC1A5 SLC20A1 SLC22A2 SLC25A19 SLC25A43 SLC26A2 SLC2A14 SLC2A3 SLC30A5 SLC30A6 SLC30A7 SLC31A1 SLC35C1 SLC35E4 SLC35F5 SLC39A1 SLC39A7 SLC39A8 SLC4A2 SLC4A7 SLC50A1 SLC51B SLC52A2 SLC66A1 SLC67A2 SLC6A6 SLC9C2 SLCO4C1 SLF1 SMAD6 SMARCAL1 SMARCC1 SMARCD1 SMC4 SMCO2 SMIM5 SMPDL3A SMTN SMYD1 SNAI1 SNF8 SNIP1 SNRNP27 SNRNP40 SNRNP48 SNRPA1 SNRPD1 SNRPE SNRPF SNRPG SNTB2 SNTG2 SNX11 SOWAHC SOX11 SP1 SP140L SPAG5 SPAG6 SPATA12 SPCS3 SPG21 SPHK1 SPIN4 SPN SPP1 SPPL2A SRD5A1 SRD5A3 SRP68 SRPRA SRSF10 SRSF7 SRSF9 SSNA1 SSR3 ST8SIA2 ST8SIA4 STAB1 STAC3 STAT3 STIL STIP1 STK3 STK40 STMP1 STOML2 STT3A STT3B STX18 STX2 SULF1 SURF4 SUSD2 SUV39H2 SUZ12 SVIL SYNCRIP SYT8 SYTL5 TACR2 TACSTD2 TADA3 TAF1A TAGLN TAGLN2 TAMM41 TARS1 TATDN2 TBC1D1 TBC1D16 TBC1D23 TBCA TBX19 TCEAL9 TCF19 TCF7 TCIRG1 TCP1 TCTN1 TDG TDP1 TDP2 TDRD12 TEAD4 TEKT2 TES TESK1 TEX10 TEX14 TFAP2A TFB2M TFG TFPI TGFBR1 TGIF1 TGM3 TGS1 THADA THBS1 THG1L THUMPD3 TIFA TIGAR TIMCC TIMELESS TIMP1 TK1 TLN1 TMED2 TMED3 TMED6 TMED9 TMEM106C TMEM131L TMEM138 TMEM140 TMEM165 TMEM185B TMEM208 TMEM214 TMEM234 TMEM26 TMEM33 TMEM39A TMEM43 TMEM44 TMEM45A TMEM60 TMEM61 TMEM71 TMEM87B TMF1 TMOD3 TMPO TMSB15A TMSB4X TMTC3 TMX3 TNC TNFAIP3 TNFRSF10B TNFRSF11A TNFRSF12A TNFRSF14 TNFRSF25 TNFRSF6B TNFSF4 TNNC2 TNNI1 TNNI2 TOGARAM2 TOMM5 TONSL TOP2A TOP3A TOPBP1 TOR1B TOR4A TP53I11 TP53TG3C TP53TG3D TPBG TPD52L2 TPM2 TPM3 TPM4 TPX2 TRA2A TRA2B TRABD2B TRAF2 TRAM2 TRAPPC3 TREML2 TRIAP1 TRIM50 TRIM56 TRIM58 TRIM71 TRIML2 TRIP13 TRMT10C TROAP TRPM7 TRPV2 TRPV4 TSHZ2 TSLP TSPAN18 TSPAN9 TTC16 TTC39B TTC6 TTK TUBA1C TUBB6 TUBB8 TULP3 TUT7 TVP23B TXLNA TXN TXNDC5 TXNL1 TXNRD1 TYMP TYMS UAP1 UBA6 UBASH3B UBE2B UBE2C UBE2K UBE2R2 UBE2S UBE2T UBE2Z UBE3A UBP1 UCK2 UCP3 UFD1 UGDH UHRF2 ULBP2 UMODL1 UMPS UNC45B UNG UPK3BL1 UPP1 UQCC4 URB2 USP14 USP15 USP39 UTP11 UTP20 UTP25 UTP3 UXT VANGL1 VASP VAX1 VCAM1 VCL VCP VDR VGLL4 VIM VMP1 VPS37B VRK1 VSIG4 WDCP WDR1 WDR12 WDR19 WDR36 WDR4 WDR43 WDR46 WDR5 WDR62 WDR77 WEE1 WNK4 WNT6 WRAP53 WWC3 XBP1 YARS1 YBX3 YME1L1 YRDC YTHDF2 YTHDF3 YY1 YY2 ZBBX ZBTB12 ZBTB2 ZBTB34 ZBTB46 ZC3H7A ZC3HAV1 ZCCHC8 ZDHHC5 ZFAT ZFP69B ZIC1 ZIC4 ZMYND19 ZNF121 ZNF124 ZNF140 ZNF232 ZNF26 ZNF35 ZNF367 ZNF436 ZNF492 ZNF560 ZNF618 ZNF697 ZNF729 ZNF732 ZNF850 ZWILCH ZWINT ZYX

Column: Table2.XLSX-31_Biomarkers-31_Biomarkers
Caption: Click here for additional data file
Genes (30): ADAMTS7 ARHGEF1 CLOCK CNTRL DACH1 DDX31 ESPN FLII FOXN4 FREM1 GEN1 HSPBAP1 ICA1 IL17B ISL2 LARP4B LEF1 MSH2 MSMP PDCD1 RASA2 RPS6 SAMD11 SET SNTG2 TCF7 TRABD2B WDR19 ZBTB34 ZCCHC8

Column: Table3.XLSX-geneCoef_new-Gene
Caption: Click here for additional data file
Genes (17): ARHGEF1 CLOCK DACH1 DDX31 ESPN FLII FOXN4 FREM1 ICA1 MSH2 MSMP RPS6 SAMD11 SNTG2 TCF7 WDR19 ZCCHC8
